Source: Rummagene, which extracts columns of genes from supplementary tables. Genes are given as human symbols even where the study used another organism, and not in the table's order.

Genes (5): IFIH1, IRF7, ISG15, RIGI, STAT1
Column: etm-27-05-12498.nxml-Table_III-Degree; etm-27-05-12498.nxml-Table_III-Closeness

Genes (5): IFIH1, IFIT3, MX1, RSAD2, STAT1
Column: etm-27-05-12498.nxml-Table_III-MCC

Genes (5): EPSTI1, HERC5, HERC6, IFI6, SAMD9
Column: etm-27-05-12498.nxml-Table_III-DMNC

Genes (5): IFI35, IFIH1, RSAD2, STAT1, USP18
Column: etm-27-05-12498.nxml-Table_III-EcCentricity

Genes (5): HELZ, MX1, PRKCA, STAT1, XIAP
Column: etm-27-05-12498.nxml-Table_III-BottleNeck

Paper: PMC11000450
